Paper: PMC7476092
Gene lists read by software from the paper's tables and supplementary files (Rummagene). Names were converted to human gene symbols, whatever the organism studied; row order is not kept.

Column: cbm-17-583.nxml--Target
Caption: **Table 1**  Molecules that target disease-related proteins for proteasomal degradationRIPK2BCR-ABLEGFRHER2c-MetTBK1CDK6CDK9ALKSGK3CK2ERK1/2FLT3PI3KAktBTKFakIRAK4BRD2/3/4BRD4BRD7/9ARERTRIM24MetAp-2Bcl-xLSirt2HDAC6SMAD3PCAF/GCN5EED, EZH2, and SUZ12TauSMARCA2/4PARP1STAT3MCL1Murine double minute 2 protein
Genes (21): TBK1, MET, ERBB2, MCL1, CDK9, AR, BRD4, HDAC6, STAT3, EGFR, CDK6, BTK, FLT3, SMAD3, IRAK4, SGK3, PARP1, ALK, ABL1, RIPK2, TRIM24
